Paper: PMC10620428
Source: Rummagene, which extracts columns of genes from supplementary tables. Genes are given as human symbols even where the study used another organism, and not in the table's order.

Column: 41598_2023_44387_MOESM2_ESM.xlsx-S3-Unnamed_1
Caption: of the anti-inflammatory drugs under investigation were identified using the DrugBank database32. This included IL**1**  Supplementary Tables
Genes (10): TUBB8, TUBB1, TUBB, TUBB8B, TUBB3, TUBB2A, TUBB4A, TUBB2B, TUBB4B, TUBB6

Column: 41598_2023_44387_MOESM2_ESM.xlsx-S10-Unnamed_1
Caption: of the anti-inflammatory drugs under investigation were identified using the DrugBank database32. This included IL**1**  Supplementary Tables
Genes (13): NLRP6, ACTR2, NAV1, BET1L, HMGB1, LPA, SMC2, PALMD, ALPL, ARHGEF26, TMEM170A, PRRX1, IL6
